Paper: PMC3835321
Source: Rummagene, which extracts columns of genes from supplementary tables. Genes are given as human symbols even where the study used another organism, and not in the table's order.

Column: pone.0080554.s002.docx-0-Online_Supplemental_Table_S2_MAF_and_HWE_by_level_of_Native_American_Ancestry
Caption: not analyzed since it was not in Hardy-Weinberg Equilibrium (HWE) among NHW participants. Online **Table S2**  MAF and HWE by level of Native American ancestry. (DOCX)  Click here for additional data file
Genes (10): TXNRD2, GPX2, SELENON, TXNRD1, SELENOP, GPX4, GPX3, SELENOS, SELENOW, GPX1
